Source: Rummagene, which extracts columns of genes from supplementary tables. Genes are given as human symbols even where the study used another organism, and not in the table's order.

Genes (6): BAG6, C6orf47, CLIC1, GPANK1, MSH5, PRB3
Column: games_v13i1e69246.nxml-Table_2-ID; games_v13i1e69246.nxml-Table_4-ID

Paper: PMC12423606
